Gene lists read by software from the paper's tables and supplementary files (Rummagene). Names were converted to human gene symbols, whatever the organism studied; row order is not kept.

Genes (1641): HRH2, UGT1A1, SMOX, PDE6B, PLD1, HPGDS, PON3, KCND3, GRIK2, CELA1, CYP1A2, HCK, GALC, MAP3K5, SOAT2, ESR1, PTPN7, MYLK, SRD5A1, GSR, OXT, SLC5A6, LSS, ENTPD2, SLC27A4, MARK2, CYP1A1, NQO2, CCR4, SOD1, ACHE, ODC1, PAK1, STK17B, TPH1, SERPINA7, PGR, ACVR1B, DVL3, GALR2, LTK, TGM3, CAMK2B, GABRR3, GPR119, ABO, PTGIR, ALDH2, DYRK2, PLK1, JAK1, UGCG, CA2, SCN9A, PYGM, PAQR7, UTS2R, MSR1, FPR3, PLA2G2A, SMPD2, F3, DNMT1, GALNT7, PTGER4, CDK4, PRMT1, METAP2, MTNR1A, ALPP, GART, EGFR, RAF1, MRGPRX2, YES1, GABRR1, LGALS7, CA5B, HSDL1, PRKD3, HSD17B7, CACNA1B, CTSC, HTR1E, SLC13A5, SERPINC1, SLC22A3, CTRL, IL6, MED4, CYSLTR2, PHKG1, IDO1, PDE4C, SCN5A, MKNK1, GSTT1, PLA2G5, IMPA1, ROCK2, PLAT, MET, PLA2G3, MAPK12, HTR6, MAK, CFTR, PTPRS, CA7, SERPINA6, FKBP1A, PRSS8, MST1R, TBXAS1, CPA1, CTSV, PRKCB, CBR3, DUSP3, GLA, EBPL, AKR1C3, GBA1, PTPN11, PAQR8, TFRC, SLC22A11, PRKCZ, CDC25B, NUAK2, HIPK2, SLC1A4, CFI, APP, CDC25C, UMPS, PFKFB3, CD4, PARP2, HDAC8, HBB, PKN1, CNR2, SCD, STS, PPID, DUSP6, ADAM33, RPS6KA2, CXCL9, LGALS3, SETD7, CTSB, UPP1, PAH, KCNJ14, DYRK3, KCNK3, SLC9A1, PLCB2, MGAM, SULT1C4, LRRK2, SLC22A6, PARP1, PRKCD, CYP1B1, CFD, P4HA1, STK25, CMPK1, SLC7A10, ACVR1C, PIK3CG, SCN2A, F2RL1, DHFR, EPOR, CD22, NCEH1, GSTA4, PTGER2, ALOX5, SLC22A5, PTK2, PDK4, KCNMB1, MAOB, AVPR1B, JAK2, AXL, PRKDC, PRKD2, RNPEP, ORM1, WNK2, KCNN3, TSSK2, RIPK2, PTPN2, MMP13, CXCL12, CHIT1, CMA1, NTRK2, LPL, HGD, HSPD1, SLC9A2, FDPS, CHRM3, AOC3, NMT1, NR1I3, TAS2R14, PPP2CB, NRP1, HTR2B, POLG, SLC22A1, EDN1, DRD3, DHCR7, PHKG2, CDK5, ADRB2, NEU3, SPHK2, GRIA1, AQP4, ITPKA, ABCC9, CA9, RPS6KA6, CCNA2, EPRS1, RGS4, TNK1, IL4, OPRK1, DYRK1B, CCR6, PTPRJ, PREP, PDE1A, SIRT2, CXCR5, NUDT2, PAK2, MRGPRX1, SLC36A1, SLC6A11, PADI4, LIPE, TK2, PTPN9, S100A13, QDPR, ACACA, MAPK8, KCNA4, FSHR, MAP3K9, KCNMA1, CLK3, ALDOB, MCHR2, OGFR, SCN3A, CFB, CSNK1G2, C1S, BCL2, PRPS1, ALOXE3, BMX, GSK3B, MMP2, CPB1, MINK1, BLK, SELE, CHEK2, RIPK1, MEP1B, PTPN6, MAPKAPK2, SLC6A4, VIPR1, SGK1, EPHB1, GABRA4, FDFT1, KIF14, LGMN, FOLH1, SLC29A4, AURKB, HRH3, PRKG1, NPR3, RNASEL, GPR19, NLK, CA13, F8, CYP51A1, KCNJ4, HIPK1, KLK2, APOB, TYRO3, PLA2G2E, MADCAM1, DUT, PLCG1, SLC1A6, MGAT1, SRC, GABRA1, HAT1, GNRHR, NPR1, DCPS, NPY1R, HDAC9, POLE, TPSAB1, LPAR2, EPHB3, PLA2G7, SLC5A7, GC, EEF2K, PTGS2, CYP4F2, GRIA3, PTK2B, EDNRA, VIPR2, ATP1A2, AVPR2, CDK2, MARK1, HAAO, RXRG, PTK6, GNAI3, MMP26, CA1, ESRRG, KLK14, ASIC2, TNIK, ACLY, PPP2CA, DUSP22, EPHX2, AKT2, PPP3CA, LTB4R2, DDR1, DPP8, CACNA2D2, KCNA7, ITGA3, GALNT2, PPIB, ST6GAL1, ME1, DDO, TTPA, BPHL, PIPOX, FGFR4, CCL7, CYP11B1, ATP6V0A1, RIOK2, SSTR5, HCN2, MMP17, AGXT, HTR1F, SCARB1, TRHR, ALB, TAS1R1, CHRNB2, GABRA3, KLK11, SIGMAR1, OPRD1, CXCR2, DVL1, ABCG2, TPMT, FGFR3, DNASE1L3, MC1R, CEL, GSTM3, PTGFR, SGK3, ITK, FMO4, GCKR, PLA2G4C, UNG, MANBA, ADORA3, CSNK1E, PDE9A, F11, SLC6A9, MMP10, C3, SLC22A4, AGTR2, PRKCI, CLK4, PRKACA, PTGDR, DRD4, CYP26A1, BRSK2, ADAMTS1, CHKA, MAPK9, POT1, CYP3A4, PDE8A, TSHR, ITGAX, EPHA7, STK26, HADHA, SLC7A1, HDAC3, KMO, STK17A, ACP3, MAP3K12, GNAQ, PSMB1, ADRA1B, CES2, GRB2, P2RX7, TPI1, PAQR9, SLC28A3, DAPK1, PRTN3, BLVRA, TLR2, EP300, DCK, HCN1, MME, FAH, CACNA1C, GABBR1, ITGA5, DTYMK, KDM1A, SLC47A1, KIT, AMD1, KIF1B, KIF11, FES, SLC15A2, F12, ENTPD3, PTGES2, PAQR6, CALCR, SORT1, SIRT3, ILK, CCL11, ACKR5, FOXO3, ARSA, HTR1A, SMO, FKBP4, TAC1, CCR8, DRD2, UHMK1, PTPRZ1, METAP1, NR1I2, SFRP1, F7, GALE, MAOA, MMEL1, AGPAT2, CNR1, APOA1, PTGER1, PROKR1, CXCR3, CBR1, CYP19A1, SERPINE1, SLC10A2, ENPP2, MB, DAGLA, EHMT1, UCK2, FLT3, FER, MAP2K1, PTGDR2, CHRNB4, CYP4F3, SLC4A4, ABCC5, STK4, CAPN2, BHMT, INSRR, MMP16, TNFRSF1B, PLA2G4A, MGMT, PLAU, ELOVL2, TP53, NPFFR1, P2RX1, XIAP, BCL2A1, P2RY11, P2RX5, EPB42, GLP1R, TGM1, SULT1C2, ASAH1, TRPV3, PPM1F, PLAUR, SLC22A7, MCHR1, IKBKB, PAK6, NGFR, IGFBP2, ATP1A1, G6PD, ACE2, KCNA1, NQO1, FRK, SLC9A5, PLA2G10, SCN1A, CLCN1, GSTO1, NGB, QPCT, ENGASE, GSTZ1, ADAM10, PRKCA, TAP1, FARS2, CHRM2, RPS6KB1, MAPK1, GSTM4, FASN, RYR2, MAPK4, NAGA, HPSE, SCN4A, HDAC6, CASP10, SLC23A2, MMP14, GABRR2, CACNA2D4, DBH, PIM1, SLC16A5, INPP5A, SAT2, MDM2, PTPRN2, PDE7A, AAK1, ATIC, UBE2N, ALPI, VRK3, GRPR, CPN1, PTPRE, MAP2K5, GMPR, TOP2A, PLA2G2D, POLL, MAP2K7, ADRA2B, PDE6A, DNMT3B, SSTR2, CYP24A1, AASS, TRPC3, P2RY6, CYP2A6, PDE5A, DDAH1, FADS2, SLC6A13, TPP2, SULT1E1, GPRC6A, PTPRG, SRM, HTR2A, CSNK1G3, HSD17B1, IGFBP1, CYP2C9, AHCY, SLC1A5, PRKX, UGT1A4, PDE1B, UGT1A3, RASGRP3, APEX1, HDAC11, CTSG, PAK3, CALCRL, EHMT2, S1PR4, CDC7, PTPRM, GRM4, KLK7, TACR3, CHRM1, NPFFR2, CYP4A11, DGUOK, SLC2A1, C5AR1, FYN, HCAR3, RPS6KA5, MAP2K4, SIRT5, PROKR2, RPS6KA3, IMPDH2, ADORA2A, PLA2G2F, ADIPOR1, NMBR, PTPN5, HBEGF, GABRA6, EPHB4, PDE4D, DMPK, MTTP, GPBAR1, NDFIP1, CCKAR, CCR1, PDE4A, GSTA1, TRAF2, SLC47A2, CDKN1A, MAP2K3, CASP2, AKR1B1, TAOK1, AGT, TGM6, PIN1, MMP12, MAP3K1, ADRB1, MUSK, CDC42BPB, KCNA2, AURKC, MAPK3, NR3C2, P2RX3, POMC, SLK, LNPEP, P2RY2, CD44, MIF, ICMT, KCNB1, TGFBR1, ACAT1, PRKCH, GRIN2B, CREBBP, ACVR1, TYR, MMP8, CD69, SLC9A3, SLC18A3, ADAMTS5, UGT2B4, KIF5B, PRKAG2, ALDH3A1, SULT1B1, GLO1, MERTK, PLA2G6, PTPRA, CES1, ROCK1, CCL2, KCNK10, MC2R, TPSB2, CA12, TACR2, KCNJ6, NPEPPS, IFNG, SLC25A6, OPRM1, KCNH2, SLC1A3, SMG1, DAO, SLCO4A1, PIK3C3, PTGR2, ALDH3B1, EPHB2, KCND2, NHERF1, CHRNA3, ABCC4, PDE4B, DHODH, MTNR1B, SLC29A2, SLCO2B1, COASY, S1PR2, HDAC1, PYGB, ERG, RARG, MYLK2, TAOK3, CTSF, P2RY4, FKBP7, KLK3, DAPK2, ADCY5, PLK3, HPGD, LACTB, NTSR1, ERBB3, NISCH, SUPV3L1, CHST6, PTAFR, MEP1A, PASK, RAMP1, MTOR, FMO5, LDHB, PROC, ST14, KIF3A, LIMK1, MAPKAPK5, CTSK, LTC4S, KLK1, GRIK3, CYP17A1, GALR3, STK38L, F2R, MPI, RPS6KA4, KCNQ2, RAP1A, IGFBP5, ABL1, ST3GAL1, SLCO1C1, ADAM17, PTPRF, AKR1C1, NR5A1, THRB, LDHA, MAP3K4, GRIN2A, C3AR1, SRPK1, ATF1, CTSA, STK24, STK11, BIRC3, CYP11B2, CYP2E1, HDAC5, AKR1C4, LHCGR, ENTPD1, OGT, SCN8A, UGT1A7, CYP27B1, SLC22A8, DPP3, CAMK2G, ADIPOR2, GSTM1, PTH1R, EDNRB, CYP2C8, EGR1, S100A12, BRAF, PDE12, PAK4, CX3CR1, MAPK15, PTPN3, EPHX1, MELK, DPP4, PYGL, CCR5, HIPK3, MMP15, GRM1, KCNA3, NTRK3, IRAK1, GAST, MMP19, SULT2A1, SLC16A3, PIK3CB, GSTM2, AKR1B10, ALOX5AP, KLK5, NEK3, AKT3, EIF2AK1, ACVR2B, DPP9, ESRRA, ITPR1, CA14, POLK, CTSH, MMP1, CACNA1S, CXCL8, ECE1, AOX1, AGPAT1, AADAT, CAMK2A, EPHA5, HDAC4, GSTA3, EBP, HSPA5, SLC34A1, JAK3, PI4KB, GIPR, DYRK1A, CCR9, TRPV4, HCRTR2, PTPRB, CACNA2D1, SLC1A1, CTSD, TRPM2, GALR1, PDF, TTR, HIF1A, ENTPD8, HLA-DRB3, PHOSPHO1, ITPKB, GRIA4, IGFBP4, ELOVL5, F2, GRIK5, FBP1, FUT6, BCHE, PDK2, RXRA, SULT2B1, MGLL, RELA, AHR, CA6, SLC9A7, KYNU, NPY2R, CHRM5, TRPA1, GRK4, LGALS8, HTR4, GABRA2, SLC6A3, PTPN12, SQLE, PTGIS, CDK6, CTSZ, CASP6, HTR1D, ETFDH, GABRB1, NR1H2, CENPE, PRKCG, ACACB, GABRB3, FFAR4, TMPRSS15, PTPN1, CHRM4, SLC8A1, PPARG, C5, CCL8, PIK3R1, ITPR3, SLC6A2, BDKRB2, IPMK, NAMPT, ADRA2A, PDE2A, P2RY13, P2RX2, HLA-DRB4, ACR, MAP3K8, FFAR1, PDE10A, GABRA5, CHRNA7, SLC28A1, LARS1, G6PC1, SHBG, ESR2, HLA-DRB1, ALDH9A1, PRSS2, CCR2, HCRTR1, ABCA1, TYMP, CCL3, HTR3A, MASTL, PRNP, P2RY14, EGF, SLC16A1, CIT, CNDP1, UGT1A10, NTRK1, ADH1C, F9, SULT1A2, PNLIP, TYMS, IL2RA, NAT1, TXNRD1, GZMA, RXRB, CLK1, TNFRSF1A, CARM1, PTGES, ATM, CASP9, CTNNB1, PRKCQ, AR, CAMK4, FGR, SLC22A12, NADK, S1PR3, PPIA, ROS1, SRPK2, SPHK1, MAP4K3, HMOX1, ABCC2, FUT4, DPP7, KCNK4, ACE, PRKD1, FABP3, SLC18A2, PDE3B, HDAC2, LGALS9, NMUR2, MAPK6, TACR1, LCN1, FLNA, PTEN, GGPS1, PTPRH, S1PR1, CCR10, ELOVL1, FGFR1, CDK16, SIRT6, ECE2, EIF4EBP1, RPS6KL1, CAMK1D, SLCO3A1, LPAR4, SLC2A11, ICAM1, EPHA1, GRM3, PIK3C2B, SLC1A2, SLC1A7, POLH, CYP26C1, PIM2, ERBB4, GSTA2, HCN4, PIK3CA, NTSR2, IKBKE, CTH, IMPDH1, TGM7, GRM7, SLC15A1, ATR, FGFR2, CSNK1G1, AKR1C2, PGD, IL6R, P2RY1, SLCO2A1, TGM2, SLC10A1, CYP2C18, PDGFRA, RARB, ACP1, GZMB, EGLN1, NPSR1, DNTT, ATP6V1H, HLA-A, EPHA2, KCNN1, TXK, EPHA4, PRLR, BACE2, CACNA1D, FLT1, NR1H4, HPRT1, GANAB, NMNAT2, SLC22A2, PTPN13, NOS3, JUN, CDK7, CRHBP, CYP2J2, LIG1, SLC13A3, SAT1, SELL, PGC, TBXA2R, PNMT, MAP3K7, P2RY12, LCP1, ALOX12, MAPT, SRPK3, ADAMTS4, LDLR, PLA2G1B, PIM3, SIRT4, LTA4H, NR3C1, CA4, NEU1, KAT2A, FMO1, HCAR1, FNTA, SLC25A20, GAA, ALDH7A1, AGTR1, GSK3A, GRK2, KCNN4, LCK, CHUK, FAAH, TGFBR2, DEGS1, ADRA2C, PLA2G12A, TEK, CDKN1B, HSD11B1, NPBWR2, GRM8, SLCO1A2, POR, ALK, CHRNA4, RET, SLC2A3, HSD17B2, UGT2B17, ADORA1, EPHA3, STK3, AKT1, CXCR4, PGPEP1, GRM2, TSPO, MAPKAP1, SLC5A2, KCNQ1, ADH5, NAGLU, SLC16A7, SSTR3, LGALS4, MTHFR, ASIC3, ABL2, SLC28A2, SLC4A1, BRS3, PPARA, AQP2, DDC, IGF1R, NOS1, HTR5A, CAMKK1, LIMK2, CRHR1, REN, CSNK1D, CAMK1, CTSL, NEK7, DRD1, GRK6, STAT3, SCN10A, SRD5A2, CD80, CALCA, CASP4, CPB2, MAPK11, UGT1A9, ANG, PON1, CASP7, PLK4, SELP, HRH4, MAPKAPK3, CLCN2, NOS2, NPC1L1, COMT, CACNA1A, GRIN1, CA5A, MYC, VDR, CYP2B6, TRPM8, SUV39H1, NME2, ADH4, DUSP1, NR5A2, ADRB3, ELANE, PPARD, CACNA1I, PPIC, SLCO1B3, BRSK1, BUB1, DCXR, MMP11, VWF, IL5, KCNJ3, PTPRO, SLC6A12, HDAC7, MATK, FPGS, PKMYT1, IGFBP3, TF, HADHB, CDC42BPA, PTH2R, MBL2, SCN11A, PLD2, CHIA, CRYZ, NT5C, P2RX6, HPD, MVK, UBA1, FLT4, CBFB, GCGR, PAQR5, FBP2, AANAT, XPO1, ADRA1A, TERT, SOAT1, HPN, CPT1B, BDKRB1, SORD, MLYCD, ABCC1, INMT, IL1B, FOLR1, C2, BCL2L1, USP5, PLCB4, GLRA1, PTGDS, GRIA2, MTAP, PNP, SRR, CCR7, NMRK2, KCNQ3, KCNJ12, PDK1, PRKCE, BAX, RCE1, NMNAT3, CYP2C19, KIF5C, KCNN2, PTPRR, GPR55, ABCC8, ARSB, ADAM9, ADRA1D, C1RL, ASAH2, CDK1, CTSS, GSTK1, UGT2B15, EPHA8, DHPS, GRM5, SGK2, CHEK1, MAPK10, IGF1, HSD3B1, SLCO1B1, EPHA6, CRHR2, GCK, PTPRD, BMP1, SLC7A5, FECH, PTPRC, TAS1R2, OXTR, CYP2D6, DUSP12, HSD17B3, KISS1R, NPBWR1, ABCC10, LTB4R, AQP1, EGLN3, GALNT3, OPRL1, FUT7, DAPK3, LIPF, UCP2, SLC22A9, ERBB2, GGT1, INSR, MMP3, STK16, WEE1, PDE3A, HRH1, SULT1A3, MC4R, PEPD, HCN3, BMPR1B, PDGFRB, PLCB3, FABP4, BTK, TAS2R8, MC3R, HSD11B2, THRA, NR1H3, MAP3K11, USP2, DLD, HRAS, IL10, GGH, GSTM5, MMP7, ZAP70, ALOX15, HSPB2, CLK2, ADORA2B, PTPN4, TPST2, MMP9, KCNQ5, IL2, TAT, CTSE, NEK2, CXCR1, SLC6A7, EGLN2, MC5R, GAPDH, ALDH5A1, CETP, WNK3, ENPP1, MCL1, P2RX4, ADH1A, HEXA, CAMK2D, KLKB1, IGF2, PTGS1, DPEP1, ACKR3, SMPD1, RNASEH1, LIPC, AVP, PDE11A, SIRT7, PLK2, IGFBP6, MAP2K2, ABCB1, SLC34A2, CASP1, NAT2, RARA, SULT1A1, GSTP1, DGAT2, F10, FUT5, PDE8B, STAT5B, CASP3, ADH1B, B4GALT1, CA3, HDC, FCER1A, CD40, NMUR1, CYP11A1, TSG101, DDR2, POLB, SLC19A1, AURKA, MPL, C1R, PTP4A3, SLC6A5, STAT1, CCKBR, PIK3CD, CAPN1, AVPR1A, NME1, CASP5, PKM, ABCB4, MAP2K6, KCNH7, GUSB, DGAT1, TLR7, ESRRB, HTR2C, CSNK1A1, TTK, KIF2C, IAPP, COQ8B, NPY5R, CASR, NEU2, NGLY1, TRIB3, HTR7, DRD5, ALPL, STAT6, F2RL3, SSTR1, POLI, SLC2A4, TNF, PROCR, MBP, PARP3, DCTD, LGALS1, HSPA9, TK1, GAK, HDAC10, PLG, CSNK2A1, SSTR4, HCAR2, S1PR5, PRSS1, STK10, GSS, FAP, FPR2, CLPS, ANPEP, MKNK2, GRK5, BACE1, MARK3, IKBKG, UCK1, UGT1A6, CAMKK2, HSP90AB1, KAT2B, PDE1C, CCR3, CPD, PDPK1, FGF2, PAPSS2, SERPINB2, PHYH, XPNPEP2, MAPK14, FABP2, FUT8, ADA, SIK1, SFTPD, MPO, FURIN, PCK1, FUT3, UCHL3, SNUPN, PRKACB, ADH7, FPR1, TRPV1, ELOVL6, SLC29A1, TBK1, CACNA1G, TLR4, THOP1, PRLHR, CDK9, CAT, UGT1A8, KDR, NUAK1, KCNA5, TDP1, KCNJ11, AKR1A1, MAG, SYK, CERK, HMGCR, PRKAA1, NEK6, FCGRT, NFKB1, CSF1R, BTRC, XDH, PRKAG3, UGT2B7, GRM6, DPYD, BRD7, CYSLTR1, CHRNA6, PDE7B, MLNR, ADAM15, KYAT1, GRIK1, PLCB1, ELOVL3, SLC71A1, CSNK2A2, CASP8, MAP4K5, PKD1, CDA, SIRT1, SI, PKN2, KCNE1, SLC7A8, TRPV6, CHRNA9, KCNJ2, FMO3, ACAT2, SCD5, RPS6KA1, MAPK13, TYK2, CDC25A, RIOK3, NEU4, HTR1B, SCYL3, LYN, LPAR3, GHSR, PPAT, ABCC3, PTGER3, CACNA1H, SLC5A1, IRAK4, KCNK2, STK33
Column: 1758-2946-3-14-S1.XLS-Additional_File_1-Approved_Symbol
Caption: these protein sequence identifiers, compound counts and document counts is included in Additional file **1**  Additional file 1Additional material. A list of proteins with names, symbols and Entrez Gene identifiers (Microsoft EXCEL). It also includes compound and document counts and the molecular framework breakdown for the compound sets  Click here for file

Genes (50): TRPV1, OPRM1, KDR, MCHR1, CXCR2, HRH3, HSD11B1, MC4R, DRD2, CTSS, SLC6A2, CCR2, CALCRL, CNR1, SLC6A4, NPY5R, MMP13, OPRD1, CHRM3, MMP9, EGFR, OPRK1, ADORA2A, CCR5, TACR2, EDNRB, TACR1, CRHR1, DRD3, MMP1, HTR2A, DPP4, NR3C1, ADORA1, ELANE, GSK3B, MET, SRC, MMP2, HTR1A, CNR2, F2, HTR6, HTR2C, CCR3, EDNRA, ADORA3, MAPK14, F10, REN
Column: 1758-2946-3-14.nxml--Approved
Caption: a comparative top-20 ranking at three levels, total compounds, MF2 and GS, in Table **5**  Top-20 target rankings by compound count and molecular frameworksF10HRH3KDRF2CNR1OPRM1MC4RDRD3TACR1CHRM3CTSSRENCNR2MAPK14ADORA2ADRD2MCHR1SRCHTR6ELANE

Genes (20): F10, MMP9, SLC6A4, CRHR1, MC4R, MAPK14, KDR, ADORA2A, F2, MMP1, MMP13, TACR1, HRH3, CNR1, MMP2, HTR6, EGFR, DRD3, CNR2, HTR2C
Column: 1758-2946-3-14.nxml--Target_symbol

Genes (20): ADORA2A, REN, MC4R, CNR2, F2, MMP1, CNR1, MMP13, CTSS, TACR1, F10, MAPK14, DPP4, HRH3, MMP2, OPRM1, DRD3, CCR3, KDR, CHRM3
Column: 1758-2946-3-14.nxml--Target_symbol_1

Genes (20): MCHR1, KDR, MAPK14, MC4R, SRC, CNR1, DRD3, CHRM3, REN, ADORA2A, CTSS, HRH3, F2, TACR1, CNR2, ELANE, DRD2, OPRM1, HTR6, F10
Column: 1758-2946-3-14.nxml--Target_symbol_2

Paper: PMC3118229
